Paper: PMC8602814 (part 2 of 2)
Gene lists read by software from the paper's tables and supplementary files (Rummagene). Names were converted to human gene symbols, whatever the organism studied; row order is not kept.

Column: Table_4.xlsx-Sheet1-Unnamed_6
Caption: EZH2 or SUZ12 protein, more than 90% were protein-coding RNAs ( Figure 1A , **Tables S4**)  Click here for additional data file
Genes (1392): VAX1, REEP1, TIMCC, ATOH1, ESR1, PRSS23, ARHGAP40, SLFN12L, GUCA2B, SUSD2, IGSF11, TLE4, PRKAA2, QPCT, ZNF777, BMI1, GPHA2, NPFFR2, TUBB2B, CA7, LY6G5C, SLC25A51, PDE1C, MVB12B, FAM81A, NMNAT2, CYP46A1, TFAP2C, LILRB4, GPR12, PPP1R42, ZBTB14, SIDT1, MXRA5, CCN5, KIF17, ORM2, MOS, KAT6B, KDM4A, CHST11, RNF19B, C1QTNF5, ABCG2, CDH23, MYOC, SVIL, F3, PDHA1, SHISA9, EGFLAM, FADS6, ZSWIM5, TRPM6, TBC1D8, HTR7, NKPD1, GPD1L, OSR1, ITGA2, MAGI3, GJB2, NFAM1, GLTP, ACP7, CD8A, ULBP2, GFRA2, SLC4A3, ALKAL1, C1orf159, CRACDL, AKAP7, MYOM2, NPR1, RGS3, NANOS1, ANKRD63, AGXT, OBSCN, CYP8B1, TRPV5, CXADR, SLC30A4, FOXB1, CACNB2, NRN1, UBTD1, LRFN3, PIANP, SLC1A6, GSTM5, EEF1A2, CIMAP1C, CLIC6, CHRDL2, TRPC5, UCMA, CDCA7L, GLDC, KRT85, LHFPL6, MAP6, SYDE1, PCK1, FAM20A, DPF1, DIP2A, IQSEC2, OR52E2, SIX1, BRSK2, OPRK1, LCK, HS6ST3, CEP192, STXBP6, LILRA5, BEND2, TLL2, LAMA4, PLEKHB1, CEP112, RPS6KA2, PAIP1, SIX6, CACNG8, CD1D, ARHGEF7, SLC32A1, GNG7, SERPINE2, KCNIP3, USP17L7, OTP, PTPN3, APLP2, DCLK1, CDHR2, DAO, SH2D3C, TBX20, SBK3, EMILIN3, HAPLN1, IL1RAPL2, INSM2, TTPAL, ELOA2, CHRNA9, PDE4DIP, FGD3, GRAMD2B, PPFIBP2, TSPAN3, KIAA1210, EPAS1, ONECUT2, ATL1, AKAIN1, MAPRE2, GPR155, C1QTNF4, WBP2NL, DPF3, FAM107B, PAX2, TRPM5, PABPC3, NCAM1, EML6, OAS3, EPSTI1, BSX, TEX2, LHX8, NHSL1, TBX3, HTR2A, SCN2B, VCAN, SENP1, PTPN23, FST, RAB37, PLPP3, PTGER2, TEKT3, DMRT1, HNF1B, NEUROD2, NOTCH3, GPR20, CCDC200, MOXD1, C21orf58, GRK1, ZDHHC11, ABCB4, ACSF2, FGF17, WNT5A, TIMP2, SNX31, KCNA1, CSRP2, SERINC2, VSX2, PRIMA1, FAM111B, ATP6V1B1, PDE6B, MID2, CD44, ADAM19, NTM, SATB1, NOVA2, C1QTNF2, TMBIM4, CABLES1, RAMP3, ISM2, PRSS3, IL27, PLLP, PLIN4, RIMS2, STK33, PGRMC1, HTR1D, FOXB2, CCDC110, FAT1, ST6GALNAC4, ARHGAP8, CAMK2N1, PKIG, C1QTNF1, KREMEN2, BEAN1, RUNX2, OASL, BEST2, KIRREL2, CADPS2, BTBD17, GPNMB, SLC17A7, MGAT4A, CDK5R2, MALT1, BHLHA15, GJA1, CUL1, DHRS12, MB21D2, GHSR, USP7, MAL, PROKR1, LYST, PRELID3A, EBF4, FBRSL1, SYN2, FRMD6, CCDC63, TMC3, TMEM270, SMAD1, GRM8, SCGB2A1, BMP8A, PRDM14, PURG, SLC7A9, SPPL2C, PTGIS, SYT3, AATF, PRICKLE1, SGIP1, FEZF1, KRTAP5-3, PRODH2, SPATA13, EMX1, NEK3, CTRB2, CALCR, HRK, SELENOV, ATP8B1, GDF6, PLK5, C12orf75, LPIN3, DLG3, MMP17, ELOVL7, TMEFF2, EIF4E3, MFNG, TMEM254, SPATC1L, CCDC177, HNF4A, HRH3, RNF223, CNDP1, CLIC5, C3orf22, MMP9, NPPB, PDE4B, UNC45B, ABR, COX6C, PRPS2, TOX2, BMS1, PPDPF, RRAGD, OCM2, PTPRE, PAPLN, RIPOR2, GAREM1, SLC22A3, SLCO4A1, HOXB13, CXCR4, NPAS1, KCNMB1, TNF, MATCAP2, SASH1, ZNF778, PMF1-BGLAP, CLSTN1, BLACAT1, LY6K, PAX3, ARHGEF10L, SLC25A18, CELSR1, SINHCAF, CYP4F2, SOX2, TMEM59L, LINGO3, CPN2, PTPN14, RSPO2, HRG, RIPK4, TBR1, NELL2, ADGRA3, NGFR, DNAH2, RAB17, MUC12, MDGA1, LIMCH1, SKOR2, ZDBF2, IRGC, RNF19A, PCDHGB3, SEC14L5, TDRD5, ADGRG1, CCDC149, TACC1, MERTK, COG2, OR8S1, EFNA2, PRKG1, NTN4, SLC16A9, VWA2, ALOX5, ADAMTS7, PLS3, PLEKHA1, SLC47A1, ZACN, ZIC4, COL12A1, HOXC4, ZNF396, HTR3B, CHMP7, TMEM221, CD300C, BCAM, LIN28A, ITGAD, ATP4B, C10orf105, ENPP6, CCDC38, C1QTNF9B, SNN, GNGT2, VGLL2, DENND2B, IL11, GRAMD1C, COL18A1, FREM2, FAM78B, PPIH, HES3, PELI2, ANKRD28, HECA, KLK4, SLC25A25, CACNA1A, SP8, NKX2-2, CD38, HAS3, CMTM2, PNMA8A, MAP3K7CL, PDK4, PDGFRA, ZNF746, SACK1C, SPTSSB, ABCC12, VSX1, CAMK2N2, NXPH1, SLC22A2, SESTD1, EPS8L3, HRH1, MAPK8IP2, PAX8, ADCY1, NRXN3, LSM14B, ELK3, MRGPRX1, KCTD19, EVA1B, SPON1, OVOL2, GSDME, ZFYVE28, TAT, ELMO1, TMEM181, CHP2, TSHZ2, PERP, PVALEF, CYP2E1, PLEKHG1, IRS4, NLRC5, PEPD, ABCC9, SMAD3, GRP, PFKFB3, TTC39C, DOK7, LFNG, PPARA, NAV2, ZFHX3, C2CD4B, ITGB4, SHC3, PLPPR4, SORL1, ARL15, TAGLN3, CPAMD8, SOST, APBB2, SFTPA1, RBM17, TNFRSF21, BDKRB2, ARHGAP23, NPAS3, B3GALNT1, LILRB3, CDC14B, DNMT3A, VRK1, SMIM24, CXCR3, SSTR4, WFIKKN2, POU3F2, PARVG, SLC44A5, CLK3, DMRTA2, NMRK2, CRB2, GJA3, TMC7, HLA-DMA, DGAT2, FAM184B, IL17C, SOX5, SNCAIP, SDK1, TMEM170B, HAP1, TSPYL6, GPR4, POU4F3, PPP2R2C, METTL24, WNT9B, OTOS, PHYHIP, BIK, UPP1, SLC45A1, DNM3, PBX3, NT5C1A, MEIS3, YPEL5, ADAP1, ENO4, MUC22, EPM2AIP1, ZFHX4, LHFPL4, ENTREP1, CCDC73, LAYN, LHX6, CNR1, MPP2, ARMC9, SDHAF3, TCEAL5, MEDAG, FFAR1, EDDM3A, PITPNM3, NOS1, KCNK15, TMEFF1, AKAP12, CRHR2, IL21R, OVGP1, PDE4D, ADAMTS10, XKR8, SPART, KLHDC7A, RGPD8, TOX, NTF3, MLXIPL, CARMIL1, PGM1, ASB2, WNT1, ALPP, RIPPLY2, SORBS2, NFATC2, CLXN, PRMT8, AGK, C9orf50, TBC1D16, TPST1, RNF150, HSD11B1, TCHH, TNFRSF13B, TMEM185A, PLAU, FAM131C, FEZF2, NPHS2, KLHL26, RFX8, HRH2, BEGAIN, MCOLN2, GIMAP6, PRSS36, B3GAT2, GSC, CX3CR1, DCST1, SULT2B1, ZNF853, HDHD5, FAM181B, ADORA2A, KLF2, KCND3, ELN, RCAN1, ATP4A, HTR6, C16orf96, FOXO1, HIVEP3, SHISAL2B, CACNA1E, TPRX1, NOTCH4, SPAG1, NSMAF, HILPDA, TBX21, SEMA4A, RFX6, QTGAL, FAM209B, PGA3, ZDHHC2, PI4KA, HEMK2, RPL32, TMEM117, EFHD1, UBE2E2, SSU72, SV2C, ART3, PRKCG, VEGFA, COX6B2, LRRC30, SLC6A18, NRROS, ARHGEF15, CABP1, IL17RB, PRRX1, PORCN, NEU1, PLA2G1B, CYS1, ADAMTS14, TPBGL, FGF1, TESC, PRPF40B, NCR2, DYNLT1, ABHD12B, ARHGEF26, MYOT, SLC38A3, CA4, CETN1, EBF2, KCTD1, CABP7, VWA5B2, FOXA2, ODAD2, SIGLEC16, PGCKA1, OSBPL1A, LHFPL3, SLC16A14, CDC42EP5, FZD6, LONRF3, GFPT2, CYP11B2, ENC1, LINGO4, SSTR2, MCUB, CACNB3, CIDEA, COL6A1, CTSV, KCNB2, USP18, CCDC170, PLEKHD1, TGFBI, DPP6, SET, F2RL1, MAST4, FRMD4A, SIGLEC9, CAPN3, PAQR5, ITPR2, BACH2, CPT1A, LGI1, C11orf96, FSCN2, SLC7A7, ACTL6B, FGF14, NEUROG2, SOWAHB, BIRC2, RTN4RL2, TRIM36, JHY, MMP24, FGFR1, ARF1, TCL1A, SLC1A1, ZAP70, CD53, MEOX1, OSBP2, KLF4, COL5A3, ADAMTSL3, PDE5A, RXRG, ABRA, PRR35, AQP2, ZNF804B, CELF5, NKX6-1, NEUROD1, CSRNP1, MTIF3, MOG, ANK3, SGK3, ECT2, GPR50, EPO, ARFGEF3, GNAS, FRAS1, QRFPR, GTSF1L, LILRB5, ARX, MYCL, FBLIM1, ATP2B2, FZD9, DENND5B, ECE2, ADAM33, MATN3, SHROOM4, TMPRSS13, IFT22, BARX2, TMEM37, ADGRB1, BMP4, GPR37, CPM, PHOX2B, FZD8, LY6D, MN1, FMN2, ZNF862, TRPV1, SLC4A8, NIPAL4, CPLX1, LBH, BCL11A, HCAR1, MATN4, LRP4, CX3CL1, C3orf70, OXR1, CHN2, GPR88, ADM, GPR37L1, AMOTL1, LRRC20, SLFN5, ACY3, DMRT2, MAMLD1, KIF19, RAB29, KRT14, ARMCX1, DMKN, STX1B, TFAP2A, EMC2, IL3RA, TMEM243, MARK1, MACF1, KIF1A, NRP1, KRT6A, TBX15, E2F5, GIMAP7, PTHLH, L3MBTL1, ZCCHC18, CMTM6, CAST, PTGS1, LDLRAD4, ZG16B, ZDHHC1, SNAI2, C16orf89, SIM1, OGDHL, CDC42BPB, SIGLEC7, RBM47, CHURC1, SLCO5A1, SLC34A2, ALOX5AP, SLC16A10, B3GNT3, KANK1, DUSP26, GPRIN3, SLC2A1, AUTS2, NFE2, CALCA, SQOR, RIC3, AFF3, SH2D4B, FERMT2, RPRML, NOTO, RPL38, ACAD10, CRYBG3, PRKCZ, PRR15, FLI1, KIRREL3, KIF1B, DOCK5, MUC5B, TUNAR, SP6, SEPHS1, GAREM2, SNED1, PRELP, DISC1, CAMSAP3, TTL, TTLL11, AMPH, TRHDE, TINAGL1, PDE8B, TSLP, LIF, NEK6, CSRP1, KCNS3, PKP2, OR2J2, NRP2, MGAT1, MAFB, PLXDC2, ADAMTS12, ADRA1A, SLC38A4, TMEM215, CDC42EP3, EDEM1, DSE, NOG, ZNF704, TFPI2, SLC35F3, CD9, CLDN25, DUSP4, BCAS2, SLAMF8, RSPO1, COL19A1, IKZF3, RGS12, KBTBD11, UBL4B, B3GLCT, CCDC160, SLC2A13, KRTAP10-7, SH3PXD2B, MYL2, FUT6, SLC6A5, DGKZ, KRTDAP, FBXW8, MAFK, SLC4A11, GAD2, METTL21C, ZNF608, LYPD2, CCNJL, SLC27A4, SPOP, PDX1, CCDC3, DUS3L, TNFRSF19, DLC1, VILL, DST, NECAB1, CDH3, IFFO2, RAB34, ADAP2, SCN5A, TMEM150C, FOXN3, CRLF1, PRMT2, MATK, HK1, TMEM200A, TCHP, FAM149A, MTMR9, ACTR3B, FAM43B, FOXA1, PTAFR, SIRPA, SDR16C5, DTX4, RAB15, CDH4, ALOX15, MAPK4, RUNX1T1, PHF21B, ZNF536, TWSG1, LMX1A, ETV3L, ZNF7, MATN2, ADIPOQ, RNF130, RAB9B, USP17L2, ZDHHC7, TXNDC5, DTNB, TMEM233, OTOP2, C1QL1, TACR1, MUC17, DLK2, CA2, NKX2-5, ZBED4, PRKG2, RAB14, KRT17, SEMA5B, CHAT, CPNE6, ASIC2, ANTXRL, CHST8, CRYBA2, NEURL3, HDGFL3, CD276, DNAI2, CAMK1D, PPP1R13B, GPR101, TMEM202, FOXD1, HPCAL4, CRX, DEF8, CAV1, EVI5L, TCF21, RECK, STMND1, MTUS1, ZNRF4, POU2AF3, TRH, ZBTB32, HLA-B, NGRN, CHST5, SIGLEC5, KRT222, CD27, CHRNA7, LAMA3, TBC1D1, GRID2IP, DAPP1, CD109, SLC12A5, SCML4, MYO1E, SYT9, DAPL1, TMEM132E, PSD, TSPAN1, SCML2, FGF6, PIK3AP1, RHOBTB2, OR6B3, GNB4, ONECUT1, ZNF827, MALL, ZSCAN5B, ADA2, TSSK1B, RORA, ANKH, CYP4F22, BEX2, ANKLE2, TNFRSF11A, PLEKHG7, TMEM163, CCDC85A, SH2D4A, EML1, BMERB1, SH3KBP1, KLF12, LGR6, SLFN11, KCNK4, CDON, ATOH8, KRT35, ASB4, SMTNL2, EOMES, SLC22A15, ARMCX4, ARHGAP6, SH2D2A, SLC39A3, KMT5B, UCP1, KCNMB4, ALX3, RAB6D, HHIPL2, SLC17A8, REPS1, TNFSF11, CRCT1, CYP7A1, TMEM121B, PRRG4, GARIN1A, IL17D, TMEM40, LIMD1, OXCT2, ABTB3, ERVV-1, CLIP4, LAMP1, COMP, SMARCA2, ASXL2, TP53I11, ARID3C, TRIM48, TFEB, AR, KRT9, POFUT4, B3GALNT2, PERM1, TFAP2D, CFAP410, DLD, PPIE, IMPDH1, GUCY2D, AARD, HIPK4, TBC1D30, HTRA1, ALOXE3, DMRT3, MMD, C4orf36, LRRTM1, GYG1, VSIG10, PCDH1, TRIM60, AFG2B, TFAP2E, SCAMP5, ZBTB34, RTN1, GAPDHS, NDRG1, HHATL, KRABD3, CYP2S1, SGMS2, RGS20, TPP1, GSG1L, SLC38A2, TAC1, TTLL6, HLA-DOA, PLA2G7, ECRG4, STX3, TMEM71, CLDN19, PPP4R4, AVEN, APC2, H1-7, NBPF1, TMSB15A, PDE2A, HPSE2, CYP27A1, FCAR, WNT6, NDRG4, ANXA6, MSGN1, CAVIN3, NTMT1, IRX3, C3orf80, ANXA11, TLX1, B4GALNT3, FFAR3, CT55, CBLN1, LILRA4, KCNIP1, ELFN2, LDLRAD1, CNIH3, RHBDL3, MAGI1, PHACTR2, PCED1B, PRSS56, TMEM179, RAP1GAP, MAMDC2, PTPRF, GHRH, BCAR1, COL6A2, CHD7, DRD1, CACNG7, CDC16, CPZ, LYPD6, AGXT2, C2CD4C, RUFY2, NXN, ALDH3B2, AANAT, CFAP73, ZBTB7C, BSND, LDHAL6B, DPM2, TRPM2, MYO6, SRPX, PDE4C, CCDC181, MCC, SLC44A2, POU6F2, ARHGEF28, PRPH2, GREB1L, PICK1, LMTK1, FRG1, IL4I1, TMEM178A, ANKRD6, FBXO21, PIM2, TUBB, EFCC1, MCOLN3, IER2, CTSF, SETD7, NR3C2, C7orf33, CHMP6, GFI1, EPB41L1, ZFR, DNAH14, CREG2, NGEF, C1orf21, HLA-DQA2, REEP4, PACSIN3, MBNL3, GATA5, SHANK2, NCOA4, SYBU, PAK6, MID1, HECW2, MAB21L1, LYPD3, S1PR5, CYFIP1, TMEM250, XKRX, TSPAN16, PTPRS, GNAL, FHL1, KRT76, ISL1, SMPDL3A, BAIAP2L1, WFDC5, LRRC43, TGFA, RTN2, SCRT1, GCNT1, CCL22, WFDC2, MYOZ1, PTPRJ, TIGD2, SYNE2, DRD2, MAP7, CALM2, PPP1R2, EEF2KMT, STOX1, MARCKS, RNFT2, ZP3, GML, PRDM15, ACSS1, ITGAV, GNAT2, SMCO4, OSBPL6, EML5, LONRF1, PTPRM, PIK3CD, TMPRSS6, OCLN, ANKRD34B, RNF175, KHDRBS3, BICDL2, RAB18, WLS, C14orf132, OXGR1, PRTG, FAM107A, KIAA1755, FOXG1, SRD5A2, ANKRD31, PRKD1, SFTPA2, SMOC1, ANKRD44, ADGRF3, PRSS1, RGL3, LHX1, ACTG2, LAMC2, SNX16, OIP5, SLC45A3, CPLANE1, ITPR3, ZEB1, PARM1, FBLN5, RBBP8NL, SIX2, UBE2V2, ASCL1, RXFP3, DEPTOR, ZIC3, DNAJC22, PRSS22, NSUN7, GDF7, MSRB3, CDC27, FAM228A, SRGAP3, NELL1, CRYAA, CDK14, A4GALT, PRAM1, VSIR, NEUROG3, SLC22A31, KIAA1217, CBFA2T3, GPI, VSTM1, DSG3, LHFPL2, TLCD3B, GPR78, CYP2W1, KCNH1, CABYR, BEST3, HTR3A, FAXC, HEY2, JPH2, DLGAP4, FAM241B, USP44, DLX3, SFRP2, ARMH4, GIMAP8, TC2N, EID2

Column: Table_3.xlsx-Sheet1-GSE16226
Caption: to calculate the relative fold change. The primers of this study are shown in **Table S3**  Click here for additional data file
Genes (552): SLC37A3, TTF1, DNAJC16, PDE4D, ASXL3, LMOD3, KBTBD2, CRIM1, TMEM161B, EVA1C, SPATS2, SLC71A1, SRBD1, PIGS, SERAC1, CRBN, GPRASP3, NFIX, FLNC, NIPSNAP2, GJB1, AAR2, ADAM17, SLC1A6, SLC38A8, RBX1, RIMOC1, KIAA1210, COL13A1, MTHFD2, HOXA2, P4HA3, PLPP5, PALD1, GARRE1, ARMC9, PRPS1, EIF3CL, CLDN25, BDNF, FBXO30, C20orf173, REL, HNMT, KCNJ15, SPAG6, RTL6, BCAS2, KPNA7, STK10, LYZL6, GLCCI1, DRD5, CA9, PPIAL4D, MYO1C, GPX4, OSMR, STK26, UBE2V1, CDYL2, GARNL3, ACACA, TMEM200B, PLXNA1, LHFPL6, RCE1, ATPAF2, RNH1, CELSR3, ZNF776, SPAG5, RAPSN, ADGRA1, RMDN2, DIO1, EVL, DHRS7B, TRMT44, COPS8, ENGASE, SLC5A5, NT5DC2, MED13, POU2AF1, PLB1, TTYH2, FNDC3B, NCOR1, AGAP3, ITGAD, SH3YL1, HIC2, PPIC, PTPN20, AFG1L, RAD51B, DPYSL4, SLC6A18, DAG1, ZNF521, POLA2, HYAL3, FER, COLEC11, TSLIG3B, MASTL, ZNF417, GLIS1, SLC35E2B, OSGIN1, PTPRC, PEX39, C7orf33, CDK5R1, BAIAP3, HSBP1, NECTIN1, VTI1B, CDC42BPA, RGPD2, TOPBP1, THUMPD3, NTPCR, IQGAP2, SPIN3, AMN, DAZAP1, BCAS3, NETO1, SPATA2, R3HDML, TPST1, USP6NL, GAGE12D, CA5B, TKT, FAM178B, NNT, TXNDC11, ABCA7, KCNJ1, PIK3R5, UQCC5, BCL10, NCOA3, SOCS5, SAMTOR, MYEF2, C11orf91, KCNH3, KRT83, PPP4R2, TBC1D16, RBMS3, DVL1, MMACHC, FBXW4, NSMCE3, ATP6V1F, SERPINF1, MBTPS1, RSPH10B2, SNRNP27, PDGFRB, DNM1L, CUTC, NEURL1B, ZDHHC11, TMEM117, ANKRD50, UBE2Q2, HOXA4, PHF6, NUP133, LAIR1, TBX2, FNIP1, BRIP1, C1orf105, RGS6, SLC60A1, INO80C, MYH11, DLG5, AMOTL1, COL27A1, XIRP2, JUP, ATP5F1A, NEDD9, CRB1, DCAF10, PCNX2, RHBDF1, UBLCP1, MRTFB, FUT4, SPINK9, KCNMA1, MAP3K20, TDG, HELLS, CHN2, ADH4, TMF1, RSRC1, TSPAN32, OCA2, AMIGO2, PDE7A, PIAS1, LAPTM4A, TEKT5, TBATA, RAB44, CHM, PES1, HELB, PLEKHM2, RALB, POLQ, MBOAT4, AHCYL2, PTPN23, ANGPTL2, KCTD3, DMTF1, LRCH3, ARHGAP35, RPS15, KDM6B, MLYCD, EFHD2, ARID1A, UGGT1, NHSL3, FIRRM, GAP43, COL16A1, TMTC3, PHACTR2, ARFGEF1, SCYL3, DAO, CELF1, GTF2H5, PIWIL2, PLVAP, THEM4, KRT7, PSPH, TCP10L, WDFY3, SPIB, SCARB2, IAH1, CYP51A1, METTL8, NINJ2, COG6, NBPF15, GARIN5A, CCDC63, HLA-DOA, HCN4, NR4A1, STARD8, HS6ST1, COL6A3, ANKS3, BCAR3, RPSA2, MEPCE, PLA2G12A, ZNF608, SNRNP35, CLDN19, ZFAND3, DAD1, CENPO, ELANE, RTN4, PDE6A, MACF1, ZBTB7C, CSNK2A1, XKR8, SEMA6D, RERE, GAL3ST3, AGO2, LGR4, ADAM22, RSPH10B, IGF2BP3, PRR14, ASAH1, KDM4C, AP5S1, SACK1F, BMERB1, BAG3, TPTE2, MSI2, SMIM22, HOXA3, ACOXL, UBE2R2, MTREX, FASTKD5, STAU1, CXCL17, PTX3, MPG, TMEM207, CDCA8, ANKIB1, LRRC49, TNFSF13, SBNO2, PLAC8L1, YTHDC2, DOCK11, VDAC1, EXO5, SLC44A5, PACS1, WDR25, PRMT8, DNAJA3, PTDSS1, ZNF564, RNF10, CD2BP2, GALNT12, IFT81, DDHD1, IDI1, FCGR2C, TFEC, URM1, RIPK2, KIF3B, PTPMT1, RSF1, BTG4, PGBD5, GPATCH11, TAFA2, CCDC28A, DMP1, PBRM1, SYNRG, TNPO3, TMEM181, IPO8, FBXW11, ABCB7, TMEM126A, HOXA9, MTF2, POLR3A, VRK2, DRC9, SH3TC1, GLE1, AIFM2, PSD, CIROZ, P3H1, NDUFAF6, MYOF, CDC42EP4, TTN, CEP70, LRR1, PTGS1, HDAC7, TCTN3, MFHAS1, FGF14, SYT7, KCNK10, CADM4, HSFX2, AHCTF1, GTF2H1, PURG, PPFIBP1, CEP290, AFP, POLR3K, YBX1, AQP4, GFI1, BPHL, TPX2, PRF1, NKAIN3, HCK, ZBTB8A, ZFP69B, SPATA13, HIP1, NBPF12, MUC17, SH2B2, TRIM5, NUP88, MAPRE2, BTN2A2, PLEKHG4B, IL32, RASGEF1C, NSD2, KLRK1, ITGBL1, PLAC8, CARD10, KRT74, KIF26B, PHIP, KRT81, TOR2A, EIF2AK2, NFE2L3, ALDOC, KIAA0586, TNFSF4, CDC6, MID2, SRPK2, ADCY5, GDPD3, TEX9, SNX31, CYTH1, SNX24, OGG1, POLR1C, LDB1, KIAA1958, NUDT3, ZNF322, IDI2, BAP1, TNRC18, ERLIN1, CWF19L2, MNAT1, TUSC2, RARRES1, ABI2, NWD1, TASOR2, PRDX1, KLC2, SPRED1, ZNF208, FRMPD3, CRIP3, FAM220A, NOP56, MACROH2A2, SGSM3, HOXA6, C16orf95, SHLD2, SMIM18, HDAC2, CCDC136, CDC42BPG, INPP5K, P4HA1, OSBPL3, SLC46A2, SH3BP1, POM121, IFT74, PXDN, HAAO, EZH2, ATXN3, NRXN2, CRIP2, MAP3K5, KCNH1, ZZZ3, PAPOLG, RRM1, CD163, CBX7, NELL2, TECPR2, TNRC6B, LACC1, TSPAN16, AP1M1, MROH1, PDE12, RAB42, UBE4B, GXYLT1, VPS53, CRTC3, NAPG, RETREG1, ATP2A1, FBXO36, RAB11FIP2, SIL1, PLXND1, IHH, POFUT2, AFDN, TMPRSS13, ICE1, DEGS2, ZKSCAN4, SF1, POLR3H, GBX1, UBE2S, RCAN1, TMT1B, RAVER2, SSR1, SRRM5, GGCT, ARGFX, SEM1, CEP68, ZHX2, ALKBH5, MIER2, NAT8, ACTG2, MYLK, SVOP, PPIB, LPIN2, LRP2, ARPC1A, NT5M, IQCB1, SETD2, TATDN1, EIF3A, NECAB3, MRTFA, NEO1

Column: Table_3.xlsx-Sheet1-Unnamed_1
Caption: to calculate the relative fold change. The primers of this study are shown in **Table S3**  Click here for additional data file
Genes (45): MASTL, SAMTOR, ATP5F1A, LUZP1, SMIM22, RSRC1, SLC5A5, GTF2H5, MTF2, DAD1, TSLIG3B, RERE, PHIP, AHCYL2, TMEM117, CRTC3, IL32, SPIB, ACOXL, DPYSL4, POU2AF1, CRIP2, TBX2, MEPCE, EVA1C, FCGR2C, BTN2A2, CLDN19, SYT7, SLC44A5, CEP290, HYAL3, PPIAL4D, STK26, ZFP69B, POLQ, RPS15, UQCC5, KCNMA1, MYO1C, AP5S1, ATP6V1F, PBRM1, VPS53, METTL8
